Paper: PMC5270243
Gene lists read by software from the paper's tables and supplementary files (Rummagene). Names were converted to human gene symbols, whatever the organism studied; row order is not kept.

Column: srep41483.nxml--Gene_symbol
Caption: seen between plaques from aortic and carotid arteries (FC > 5, FDR < 0.05) (**Table 2**)  The most significantly differentially expressed (FC ≥ ± 5, FDR < 0.05) genes between atherosclerotic plaques from plaques from different arterial beds (abdominal aorta, carotid, femoral)HOXC6MMP13HOXC8LMO3HOXA5PITX1HOXC4HOXA9SFRP1Femoral vs aortaAPODCXCL14PI16PLA2G2AIL6LOC653879SPON1C4orf7CCL21CCL19FCRLAGREM1C3CD79ASCARA5LOC652694DARCCD19LOC651751ABCA8
Genes (21): ACP5, ACTA1, ADAMDEC1, APOC1, APOD, APOE, CEMIP, CIDEA, CIDEC, IGLL1, MMP12, MMP7, MMP9, MYOC, OLR1, PLA2G7, PLIN1, PLIN4, RGS1, SCARA5, SPP1

Column: srep41483.nxml--SYMBOL
Genes (28): ACKR1, APOD, APOLD1, C2CD4B, C3, C6, C7, CCL19, CD19, CD79A, CXCL14, FBLN1, FDCSP, FOSB, GREM1, HOXA5, HOXC6, IL6, NR4A2, PI16, PLA2G2A, RASD1, SCARA5, SLC14A1, SOST, SPON1, SVEP1, THBS4

Column: srep41483.nxml--SYMBOL_1
Genes (26): ABCA8, ACKR1, APOD, C3, CCL19, CCL21, CD19, CD79A, CXCL14, FCRLA, FDCSP, GREM1, HOXA5, HOXA9, HOXC4, HOXC6, HOXC8, IL6, LMO3, MMP13, PI16, PITX1, PLA2G2A, SCARA5, SFRP1, SPON1
